Paper: PMC3997030
Source: Rummagene, which extracts columns of genes from supplementary tables. Genes are given as human symbols even where the study used another organism, and not in the table's order.

Column: fimmu-05-00167.nxml--Mutated_gene
Caption: identified and the underlying genetic defect has been described for four of them (Table **1**)  Overview of some characteristics of genetic disorders associated with occurrence of hemophagocytic lymphohistiocytosisPRF1UNC13DSTX11STXBP2RAB27ALYSTADTB3ASH2D1AXIAP
Genes (9): PRF1, RAB27A, LYST, XIAP, STXBP2, STX11, SH2D1A, UNC13D, AP3B1
